Paper: PMC6616007
Source: Rummagene, which extracts columns of genes from supplementary tables. Genes are given as human symbols even where the study used another organism, and not in the table's order.

Column: v1.xml-Table_I-Gene_Symbol
Genes (17): ARRDC4 BACH2 CD180 CD69 CSF2RB CYTIP FRMD4B IKZF4 IL1RAP KIAA0040 PHTF2 PRNP QSOX1 SOS1 TBC1D15 XBP1 ZNF589
